Paper: PMC11519399 (part 1 of 2)
Gene lists read by software from the paper's tables and supplementary files (Rummagene). Names were converted to human gene symbols, whatever the organism studied; row order is not kept.

Column: 41598_2024_76401_MOESM1_ESM.docx-1-Gene_name
Genes (95): AREG, BMP2K, BST2, CCL3, CCL5, CCR5, CD6, CNP, CSF1, CSF1R, CXCL16, CXCL8, CXCR1, CXCR2, DDX21, DDX5, DHX15, DHX58, FAM3C, FASTKD4, IFI35, IFI44, IFI44L, IFI6, IFIH1, IFIT1B, IFIT5, IFITM10, IFNA13, IFNA16, IFNAR2, IFNGR2, IFNL2, IL10, IL10RA, IL12RB1, IL12RB2, IL13RA1, IL16, IL18, IL18BP, IL18R1, IL18RAP, IL1B, IL1R1, IL1R2, IL1RAP, IL2RA, IL2RB, IL2RG, IL4R, IL5RA, IL6, IL6R, IL7R, IRAK2, IRAK3, IRF2BP1, IRF2BP2, IRF2BPL, IRF4, ISG20L2, JAK2, KLRD1, LTA, MAVS, MICB, MX1, NAMPT, OAS1, OAS2, OAS3, PARP12, PPBP, SAMD3, SAMD9L, SAMHD1, SOCS3, TGFB1, TGFBI, TGFBR2, TGFBR3, TNFAIP2, TNFAIP3, TNFAIP8, TNFRSF11B, TNFSF15, TRIM14, TRIM22, TRIM32, USP15, USP18, USP47, VEGFA, ZBP1

Column: 41598_2024_76401_MOESM3_ESM.csv--Unnamed_7
Genes (183): ADAM28, ADAR, AFF3, APOL1, APOL2, APOL6, AREG, ARHGEF1, ARID1A, ARSD, ATP6V1H, ATXN2, ATXN2L, BACH2, BANK1, BCL9, BCLAF1, BRD4, C1orf21, C6orf136, CALM1, CCDC32, CCDC6, CCL3L3, CD72, CDK5, CH25H, CHL1, CIDEB, CKS2, CLK2, CNKSR2, COBLL1, CPSF7, CRTC2, CST7, CXXC1, DELE1, DENND5B, DERL3, DGKD, DNAJA3, DNAJC6, DNAL4, DNMBP, DOCK7, DTX3L, EBF1, EIF2AK3, EIF2S3, ELL2, EMD, EPHA7, EREG, ERMARD, ERP27, F11R, FAM193A, FCER2, FCGR3A, FLOT2, FLT3, FOXJ2, GAB1, GALNT3, GBP1, GBP2, GBP4, GBP5, GEMIN5, GPRC5D, GSK3A, GZMH, H2AC15, HBZ, HCFC1, HDAC9, HEBP1, HNRNPA0, HSP90B1, HYOU1, IFIT5, IL1RAPL2, INTS6, IQCN, ITM2C, JAZF1, KDM5C, KLHL14, KMT2C, LIX1, LRRC37A, LRRC37A2, LRRC37A3, MAP2K1, MARF1, MFGE8, MICAL2, MICAL3, MLXIP, MRRF, MRTFA, MYL12A, MYO6, NCOA6, NFIA, NIPAL2, NLRP1, NT5E, NUB1, NUP214, NXF1, OCLN, OSBPL10, OXA1L, OXNAD1, PABPC4, PAGE5, PARP8, PARP9, PCYOX1L, PDIA4, PI4KA, PIAS2, PITRM1, PLK1, PLPP5, PLSCR1, PLXND1, POLR2A, POM121, POM121C, POMZP3, POU2AF1, PTBP2, R3HDM1, RBM33, RCOR3, RGS9, RHOB, RIPOR1, SAP130, SAP30, SCML1, SF3A1, SHOC1, SIN3A, SIRPB2, SLC19A2, SLC7A6, SMC1A, SNX29, SPATA6, SPINT1, SPMIP4, SREBF1, SUN3, SVBP, SYVN1, TAP1, TAS2R60, TCF4, TEDC1, TGFBR1, TJAP1, TMEM41A, TMSB4Y, TMTC2, TNFSF13B, TNPO3, TPCN1, TRIM22, TRIM24, TRPM1, TTC9, TXNDC11, TXNDC5, UTP3, VAMP1, VIPR1, VPREB3, VWA8, ZMIZ2

Column: 41598_2024_76401_MOESM3_ESM.csv--Unnamed_12
Genes (186): ADAM28, ADAR, AFF3, APOL1, APOL2, APOL6, AREG, ARHGEF1, ARID1A, ARSD, ATP6V1H, ATXN2, ATXN2L, BACH2, BANK1, BCL9, BCLAF1, BRD4, C1orf21, C6orf136, CALM1, CARD8, CCDC32, CCDC6, CCL3L1, CCL3L3, CD72, CDK5, CH25H, CHL1, CIDEB, CKS2, CLK2, CNKSR2, COBLL1, CPSF7, CRTC2, CST7, CXXC1, DELE1, DENND5B, DERL3, DGKD, DNAJA3, DNAJC6, DNAL4, DNMBP, DOCK7, DTX3L, EBF1, EIF2AK3, EIF2S3, ELL2, EMD, EPHA7, EREG, ERMARD, ERP27, F11R, FAM193A, FCER2, FCGR3A, FLOT2, FLT3, FOXJ2, GAB1, GALNT3, GBP1, GBP2, GBP4, GBP5, GEMIN5, GPRC5D, GSK3A, GZMH, H2AC15, HBZ, HCFC1, HDAC9, HEBP1, HNRNPA0, HSP90B1, HYOU1, IFIT5, IL1RAPL2, INTS6, IQCN, ITM2C, JAZF1, KDM5C, KLHL14, KMT2C, LIX1, LRRC37A, LRRC37A2, LRRC37A3, MAP2K1, MARF1, MFGE8, MICAL2, MICAL3, MLXIP, MRRF, MRTFA, MYL12A, MYO6, NCOA6, NFIA, NIPAL2, NLRP1, NT5E, NUB1, NUP214, NXF1, OCLN, OR4F17, OSBPL10, OXA1L, OXNAD1, PABPC4, PAGE5, PARP8, PARP9, PCYOX1L, PDIA4, PI4KA, PIAS2, PITRM1, PLK1, PLPP5, PLSCR1, PLXND1, POLR2A, POM121, POM121C, POMZP3, POU2AF1, PTBP2, R3HDM1, RBM33, RCOR3, RGS9, RHOB, RIPOR1, SAP130, SAP30, SCML1, SF3A1, SHOC1, SIN3A, SIRPB2, SLC19A2, SLC7A6, SMC1A, SNX29, SPATA6, SPINT1, SPMIP4, SREBF1, SUN3, SVBP, SYVN1, TAP1, TAS2R60, TCF4, TEDC1, TGFBR1, TJAP1, TMEM41A, TMSB4Y, TMTC2, TNFSF13B, TNPO3, TPCN1, TRIM22, TRIM24, TRPM1, TTC9, TXNDC11, TXNDC5, UTP3, VAMP1, VIPR1, VPREB3, VWA8, ZMIZ2

Column: 41598_2024_76401_MOESM3_ESM.csv--Unnamed_14
Genes (181): ADAM28, ADAR, AFF3, APOL1, APOL2, APOL6, AREG, ARHGEF1, ARID1A, ARSD, ATP6V1H, ATXN2, ATXN2L, BACH2, BANK1, BCL9, BCLAF1, BRD4, C1orf21, C6orf136, CALM1, CARD8, CCDC6, CCL3L1, CCL3L3, CD72, CDK5, CH25H, CHL1, CIDEB, CKS2, CLK2, CNKSR2, COBLL1, CPSF7, CRTC2, CST7, CXXC1, DELE1, DENND5B, DERL3, DGKD, DNAJA3, DNAJC6, DNAL4, DNMBP, DOCK7, DTX3L, EBF1, EIF2AK3, EIF2S3, ELL2, EMD, EPHA7, EREG, ERMARD, ERP27, F11R, FAM193A, FCER2, FCGR3A, FLOT2, FLT3, FOXJ2, GAB1, GALNT3, GBP1, GBP2, GBP4, GBP5, GEMIN5, GPRC5D, GSK3A, GZMH, H2AC15, HBZ, HCFC1, HDAC9, HEBP1, HNRNPA0, HSP90B1, HYOU1, IFIT5, IL1RAPL2, INTS6, IQCN, ITM2C, JAZF1, KDM5C, KLHL14, KMT2C, LIX1, LRRC37A, LRRC37A2, LRRC37A3, MAP2K1, MFGE8, MICAL2, MICAL3, MRRF, MYL12A, MYO6, NCOA6, NFIA, NIPAL2, NLRP1, NT5E, NUB1, NUP214, NXF1, OCLN, OR4F17, OSBPL10, OXA1L, OXNAD1, PABPC4, PAGE5, PARP8, PARP9, PCYOX1L, PDIA4, PI4KA, PIAS2, PITRM1, PLK1, PLPP5, PLSCR1, PLXND1, POLR2A, POM121, POM121C, POMZP3, POU2AF1, PTBP2, R3HDM1, RBM33, RCOR3, RGS9, RHOB, RIPOR1, SAP130, SAP30, SCML1, SF3A1, SIN3A, SIRPB2, SLC19A2, SLC7A6, SMC1A, SNX29, SPATA6, SPINT1, SPMIP4, SREBF1, SUN3, SVBP, SYVN1, TAP1, TAS2R60, TCF4, TEDC1, TGFBR1, TJAP1, TMEM41A, TMSB4Y, TMTC2, TNFSF13B, TNPO3, TPCN1, TRIM22, TRIM24, TRPM1, TTC9, TXNDC11, TXNDC5, UTP3, VAMP1, VIPR1, VPREB3, VWA8, ZMIZ2

Column: 41598_2024_76401_MOESM4_ESM.csv--Unnamed_7
Genes (1348): ABCD2, ABCD3, ABHD2, ABITRAM, ABTB1, ACADM, ACADVL, ACAP2, ACOT7, ACOT9, ACTR1A, ACTR6, ADAP2, ADGRE3, ADGRG3, ADH5, ADIPOR1, ADIPOR2, ADM, ADORA2A, AFF4, AIF1, AIM2, AIMP1, AIMP2, AKAP9, ALG13, ALKBH5, ALOX15, ALPL, ANK1, ANKDD1B, ANKRD12, ANKRD13A, ANKRD13C, ANKRD49, ANKS1B, ANPEP, ANXA1, ANXA2, AP5M1, APAF1, APBB1IP, APIP, APMAP, APOBEC3A, APOBEC3B, APOL2, ARFGAP3, ARGLU1, ARHGAP1, ARHGAP11B, ARHGAP21, ARHGEF1, ARHGEF10, ARID1B, ARID4A, ARL4C, ARLN, ARPC1A, ARPC2, ARPC3, ARPC4, ARSD, ARV1, ASCC1, ASCC3, ASF1A, ATG3, ATG4A, ATG7, ATP11A, ATP5F1C, ATP5ME, ATP5MF, ATP5MG, ATP5MGL, ATP5MJ, ATP5MK, ATP5PB, ATP5PF, ATP5PO, ATP6V1E1, ATP6V1G1, ATXN2L, ATXN3, ATXN7L1, BACH2, BAG6, BANF1, BAZ1A, BBS4, BCAS2, BCCIP, BCL2L1, BCL6, BCLAF1, BID, BIN3, BIRC3, BIRC7, BLOC1S1, BLOC1S2, BLVRA, BLZF1, BMS1, BOLA2, BOLA2B, BORCS8, BRD4, BRIX1, BRMS1L, BSG, BST2, BTF3, BTG3, BUD31, C11orf58, C11orf68, C11orf98, C1orf162, C5AR1, C6orf132, C9orf85, CA1, CACNA1A, CALM2, CALML4, CAMK2G, CAMP, CAPN3, CARD16, CASC3, CASP1, CASP3, CASP4, CASP8AP2, CBL, CBX3, CCAR1, CCDC144A, CCDC146, CCDC186, CCDC32, CCDC43, CCDC59, CCDC66, CCDC82, CCDC88A, CCDC91, CCL2, CCL3, CCNG2, CCNI, CCNJL, CCNK, CCR3, CCT2, CCT6A, CD22, CD2AP, CD300E, CD36, CD46, CD48, CD52, CD69, CD86, CD9, CDC40, CDC42, CDC5L, CDIPT, CDK2AP1, CDK7, CELF2, CEMIP2, CENATAC, CEP128, CEP135, CEP162, CEP290, CEP70, CERS2, CFAP298, CFAP36, CFAP68, CFL2, CHD9, CHI3L1, CHM, CHMP5, CHN2, CHORDC1, CHPT1, CHRAC1, CIAO2A, CIRSR, CKAP2, CLEC2B, CLEC4A, CLEC7A, CLK1, CLNS1A, CMC2, CNGB1, COA6, COG5, COMMD6, COP1, COPS2, COPS4, COPS8, CORO1A, COX17, COX4I1, COX5B, COX6A1, COX6C, COX7A2, COX7B, COX7C, COX8A, COXFA4, CPA3, CPD, CPLX2, CPSF7, CPVL, CR1, CR1L, CREM, CRIPT, CRISPLD2, CRKL, CRLF3, CROT, CRTC2, CSAG3, CSF1R, CSF2RB, CSF3R, CSK, CSTA, CTDSPL2, CTNNBL1, CTNND1, CTSK, CTSL, CUL1, CUL2, CUL4A, CUL5, CWC15, CWC22, CWC27, CWF19L2, CXCL10, CXCR1, CXCR2, CXCR5, CXorf65, CYBC1, CYCS, CYP4F3, CYREN, CYTH4, DACH1, DAPK2, DBF4, DBI, DBNL, DCAF12, DCAF13, DCTN6, DDA1, DDX1, DDX21, DDX5, DDX52, DEMA1, DENND3, DGAT2, DGCR2, DGKD, DHX15, DHX57, DIS3, DLD, DMTF1, DMTN, DNAH17, DNAJA1, DNAJB11, DNAJB12, DNAJC15, DNAJC19, DNAJC2, DNAJC24, DNAJC6, DNAJC7, DNAJC8, DNAL4, DNTTIP2, DOCK2, DOCK5, DOCK7, DPM1, DPY30, DRAM2, DRAP1, DRG1, DST, DUSP16, DUSP6, DYNC1I2, DYNLT1, DYNLT4, EAPP, EBAG9, EBNA1BP2, ECHDC1, EEA1, EEF1B2, EEF1G, EFEMP2, EGLN1, EGLN2, EGR2, EGR3, EHD1, EID1, EIF2AK1, EIF2AK2, EIF3A, EIF3E, EIF3H, EIF3M, EIF4A2, ELAPOR1, ELOC, EMC2, EMC4, ENKUR, ENY2, EP400, EPB41L3, EPB42, EPHB1, ERGIC2, ERH, ERLEC1, ERP27, ESF1, ETFDH, ETS2, EVI2A, EVI5, EXOSC8, EXOSC9, EXT1, FABP2, FABP6, FAM111A, FAM120A, FAM133B, FAM135A, FAM151B, FAM177B, FAM204A, FAU, FBXO7, FCER1A, FERMT3, FERRY3, FGFR1OP2, FGL2, FGR, FHIP1B, FHIT, FKBP8, FLACC1, FLNA, FLOT2, FNBP1L, FOSB, FOXJ3, FOXO3, FOXO4, FPR1, FPR2, FRG1, FRY, FSAF1, FUBP3, FUNDC2, FURIN, FUS, GABARAP, GASK1B, GBP4, GCC2, GCSAM, GGCT, GGNBP2, GIMAP4, GIMAP7, GLA, GLRX, GLRX5, GLUL, GMFG, GMNN, GNA12, GNAO1, GNAS, GNL2, GNL3, GPATCH4, GPATCH8, GPI, GPR157, GPS1, GPX1, GRINA, GRN, GRP, GSDMA, GSTM2, GSTO1, GTF2B, GTF2E1, GTF2F2, GUCD1, GUK1, GYPA, GYPB, GYPC, GYPE, GZMA, H1-6, H2AC15, H2AZ1, H2BC21, H3C2, H4C3, HAL, HAPSTR1, HAT1, HBA1, HBA2, HBB, HBD, HBG2, HBM, HCAR2, HCAR3, HCFC1, HDAC5, HEATR6, HEG1, HELZ, HERC5, HESX1, HEXB, HINT1, HLA-DRA, HMGB1, HMGB2, HMGN3, HMGN5, HNRNPA0, HNRNPA2B1, HNRNPDL, HNRNPH1, HNRNPH2, HNRNPK, HNRNPR, HSBP1, HSF2, HSP90AA1, HSPA14, HSPB1, HSPE1, HYOU1, ICAM3, IDI1, IDS, IFI16, IFI44, IFI44L, IFI6, IFIT1, IFIT1B, IFIT2, IFT74, IGBP1, IGF2BP1, IGF2BP2, IGF2R, IGFBP1, IGFBP7, IK, IL10RB, IL15, IL17RA, IL18, IL6R, ILF2, ILF3, ILK, IMP4, ING3, INTS13, INTS6L, ISG15, ISG20, ITGB3BP, ITPK1, JAK2, JAZF1, JUN, KCNA3, KCNJ15, KDF1, KDM6B, KIAA1143, KIAA1958, KIF20B, KIF5B, KLF7, KLRB1, KLRC4-KLRK1, KPNA5, KRT23, KRTAP27-1, KYNU, LACC1, LAP3, LARP7, LATS1, LBR, LDHB, LDLRAP1, LGALS1, LGALS2, LHPP, LIMK1, LIMK2, LITAF, LLPH, LMO2, LMTK1, LNPEP, LPAR5, LPAR6, LRG1, LRMDA, LRP1, LRP10, LRRC25, LRRC4, LRRC8C, LRRFIP2, LRRK2, LSM1, LSM3, LSM6, LSM8, LTV1, LUC7L3, LY86, LYRM2, MAF1, MAGOH, MAN1A1, MAP2K2, MAP2K3, MAP3K4, MAP3K7CL, MAP4K3, MAPKAP1, MASTL, MATR3, MAVS, MAX, MBD2, MBIP, MBNL3, MBOAT7, MBTPS1, MCM8, MCTP2, MCUB, MED6, MEF2A, MEF2C, MEGF9, MEIOC, MERTK, METAP2, METTL14, METTL5, MFNG, MGAM, MGAM2, MGST1, MGST2, MICOS10, MIF, MIS18BP1, MITD1, MKNK2, MKRN1, MLLT10, MME, MMP25, MOB3A, MOCS2, MPP1, MRFAP1L1, MRPL1, MRPL13, MRPL20, MRPL22, MRPL27, MRPL32, MRPL40, MRPL47, MRPL50, MRPL51, MRPS18C, MRPS21, MRPS22, MRPS28, MS4A14, MS4A2, MS4A4A, MS4A4E, MS4A6A, MS4A7, MSH2, MSR1, MT-ND2, MT1A, MT1F, MT1G, MT1H, MT1M, MT1X, MTIF2, MTIF3, MTMR6, MTRES1, MTREX, MTRF1L, MXD1, MXI1, MYADM, MYC, MYCBP, MYL12B, MYL4, MYO5A, MYO5B, MYO9B, NAAA, NACA, NACA2, NADK2, NARS1, NASP, NBPF10, NBR1, NCF4, NCOA7, NCR3, NDC80, NDEL1, NDUFA1, NDUFA12, NDUFA2, NDUFA5, NDUFA6, NDUFA9, NDUFAF2, NDUFAF8, NDUFB1, NDUFB5, NDUFB6, NDUFB8, NDUFC2-KCTD14, NDUFS4, NDUFS5, NDUFV2, NEMF, NEXN, NFE2, NFYB, NGDN, NIBAN1, NIFK, NKAPD1, NKTR, NMI, NOL10, NOL8, NOP10, NOP16, NOP58, NPC2, NPL, NPM1, NPRL3, NR2C1, NR4A1, NR4A2, NRIP1, NSA2, NSMCE4A, NSRP1, NSUN6, NT5C3A, NUAK2, NUCB2, NUCLEOLIN, NUDT5, NUP62CL, OASL, OAZ1, OCIAD1, OCIAD2, OCLN, OGDH, OLA1, OR56B1, ORAI2, ORMDL1, OSBP2, OSBPL2, OST4, OSTC, OTOF, OTUD6B, PABPC4, PADI2, PADI4, PAIP1, PAIP2, PAK1IP1, PANK2, PARK7, PARP14, PARP8, PATL2, PBDC1, PCED1A, PCIF1, PDCD10, PDE8A, PDZK1IP1, PET100, PEX13, PF4, PF4V1, PFAS, PFDN4, PFDN5, PFN1, PGAP1, PGGT1B, PHACTR2, PHACTR4, PHAX, PHF12, PHF14, PHF21A, PHF3, PHLPP2, PHOSPHO1, PI3, PIBF1, PIGX, PIK3C2A, PIK3CD, PIK3R1, PILRB, PIM1, PIM2, PINK1, PINX1, PITHD1, PLEKHG3, PLLP, PLPPR2, PLRG1, PLSCR3, PLXNB2, PLXND1, PMPCB, PNISR, PNN, PNPT1, PNRC2, POGZ, POLD3, POLR1F, POLR2H, POLR2K, POLR3C, POLR3GL, POMP, POR, PPA1, PPHLN1, PPIA, PPIG, PPIL3, PPIL4, PPM1A, PPP1R14A, PPP1R18, PPP6R1, PRDX1, PREX1, PRKAG2, PRKG1, PRMT3, PROSER1, PRP4K, PRPF18, PRPF38B, PRPF39, PRPF40A, PRR14, PRRC2C, PRRG1, PRXL2C, PSMA2, PSMA3, PSMA4, PSMA6, PSMA7, PSMB10, PSMC1, PSMC2, PSMC6, PSMD10, PSMD7, PSME3IP1, PSMG1, PTCD3, PTEN, PTGER4, PTMA, PTMS, PTPN2, PTPRCAP, PTPRN, PTRHD1, PTS, PTX3, PUM3, PYCR2, PYGL, PYGO2, PYROXD1, R3HDM4, RAB1B, RAB37, RAB3D, RABEP1, RABGAP1L, RABGGTB, RAC2, RAD50, RAD51C, RAMAC, RAN, RANBP10, RAP1B, RASGEF1B, RASGRP2, RASSF2, RBBP8, RBFOX1, RBIS, RBM26, RBM34, RBM38, RBM39, RBM41, RBM48, RBM5, RBMS2, RBMX2, RBP7, RBPJ, RBX1, RCC2, RCN3, REEP3, RFC1, RGL1, RGS18, RHBDD1, RHOH, RICTOR, RIN2, RIPOR1, RIPOR2, RNASE2, RNASE6, RNASEH1, RNF10, RNF213, RNF24, RNF6, RNPEPL1, ROMO1, RPAP3, RPF1, RPF2, RPL11, RPL12, RPL13A, RPL14, RPL17, RPL17-C18orf32, RPL19, RPL21, RPL22, RPL22L1, RPL23, RPL23A, RPL24, RPL26, RPL26L1, RPL27, RPL27A, RPL30, RPL31, RPL32, RPL34, RPL35, RPL35A, RPL36A, RPL36A-HNRNPH2, RPL36AL, RPL37, RPL39, RPL41, RPL5, RPL6, RPL7, RPL7A, RPL9, RPP30, RPS10, RPS10-NUDT3, RPS12, RPS13, RPS14, RPS15A, RPS16, RPS17, RPS18, RPS19, RPS2, RPS20, RPS21, RPS23, RPS24, RPS25, RPS26, RPS27, RPS27A, RPS27L, RPS29, RPS3A, RPS4X, RPS6, RPS6KA1, RPS7, RPS8, RPUSD3, RSF1, RSL24D1, RSRC1, RSRC2, RTCB, RTN3, RTRAF, RUFY3, RUMY1, RUMY2, RUMY4, RUNX3, RUVBL2, RWDD1, S100A6, S100A8, SAG, SAMD9, SAMD9L, SAP130, SAR1B, SAT1, SAT2, SBDS, SCAP, SCAPER, SCFD1, SCIMP, SCP2, SEC61G, SEC62, SEH1L, SELENBP1, SEMA4A, SEMA4D, SERINC5, SETD1A, SETDB1, SF3A3, SF3B1, SF3B6, SFPQ, SFR1, SH2D1A, SHISA5, SHKBP1, SHTN1, SIAH2, SKA2, SLA, SLAMF6, SLC12A9, SLC14A1, SLC15A4, SLC16A3, SLC19A1, SLC25A37, SLC25A39, SLC2A1, SLC2A14, SLC2A3, SLC30A9, SLC31A1, SLC35A1, SLC38A5, SLC44A2, SLC4A1, SLC51A, SLC6A6, SLC6A8, SLIRP, SLTM, SLU7, SLX4IP, SMAP2, SMARCA2, SMARCE1, SMC3, SMIM11, SMIM26, SMPDL3A, SMURF2, SNAP29, SNCA, SNRNP27, SNRPA1, SNRPB2, SNRPD3, SNRPE, SNRPF, SNRPG, SNX2, SNX4, SOD1, SORL1, SOX6, SP100, SP140L, SPAAR, SPANXN3, SPATS2L, SPDL1, SPIN1, SPN, SQSTM1, SREK1, SREK1IP1, SRFBP1, SRP14, SRP19, SRP72, SRP9, SRSF1, SRSF10, SRSF5, SRSF7, SS18, SS18L2, SSB, SSBP1, ST3GAL5, ST6GALNAC2, STAC3, STAP1, STARD5, STAT5B, STEAP4, STK17A, STK4, STK40, STRADB, STX2, STYX, SUB1, SUGT1, SUMO1, SUPT20HL2, SUPT7L, SVIP, SYF2, SYTL3, SYVN1, TADA3, TAF12, TAF9, TANGO2, TARM1, TASL, TAX1BP1, TBC1D15, TBCA, TBK1, TBL1X, TCHP, TCL1A, TCN2, TENT4A, TENT5C, TERF2, TESC, TFAM, TFDP1, TFEC, THOC7, THRAP3, THTPA, TIMM10B, TIMM17A, TIMM23, TIMM8B, TIPARP, TJAP1, TKTL1, TLR1, TLR6, TLR7, TMBIM1, TMCC2, TMCO1, TMEM126A, TMEM140, TMEM14C, TMEM154, TMEM258, TMEM260, TMEM41A, TMEM50B, TMOD1, TMSB10, TMSB4X, TMX1, TNFAIP2, TNFRSF10C, TNFRSF1A, TNFSF10, TOMM5, TOMM7, TPCN1, TPMT, TPT1, TRA2B, TRAF1, TRAPPC4, TRAPPC6B, TRAT1, TRIM21, TRIM22, TRIM24, TRIM34, TRIM58, TRIM7, TRIM8, TRIP12, TRMT10C, TRPM7, TSLIG1, TSPAN5, TSPYL2, TTC21B, TTF1, TTPAL, TTYH3, TUBA4A, TUBB, TXNDC12, TXNDC15, TXNDC9, TXNIP, TYW1, U2AF1, U2SURP, UBA1, UBA3, UBAP1, UBB, UBE2E1, UBE2M, UBE2V2, UBE2Z, UBL5, UBL7, UBLCP1, UBN1, UBR5, UBXN2B, UBXN6, UCHL3, UFC1, UFL1, UFM1, UPF3B, UPRT, UQCRB, UQCRH, UQCRQ, URI1, USP15, USP16, USP17L15, USP18, USP24, USP47, UTP14A, UTP3, VAMP8, VAPA, VCAN, VDAC3, VIM, VKORC1, VNN2, VOPP1, VPS29, VPS41, VPS8, VRK1, VRK2, VSIR, VTA1, VTI1B, WAC, WARS1, WASHC3, WBP11, WDR48, WDR70, WLS, WSB1, XAF1, XK, XPA, XPO6, XRCC4, XRN1, YBX1, YBX3, YEATS4, YES1, YIPF3, YIPF6, YOD1, YPEL3, ZBED11, ZBED2, ZBP1, ZBTB32, ZC2HC1A, ZC3H12A, ZC3H15, ZC4H2, ZCCHC10, ZCCHC17, ZCRB1, ZDHHC18, ZEB1, ZEB2, ZER1, ZFAND1, ZFAND2A, ZFTA, ZMAT1, ZMAT2, ZNF100, ZNF107, ZNF121, ZNF138, ZNF211, ZNF25, ZNF267, ZNF273, ZNF283, ZNF326, ZNF350, ZNF385A, ZNF394, ZNF43, ZNF432, ZNF480, ZNF486, ZNF567, ZNF595, ZNF638, ZNF644, ZNF680, ZNF684, ZNF708, ZNF721, ZNF738, ZNF766, ZNF791, ZNF830, ZNF845, ZNF85, ZNF880, ZNF91, ZNF92, ZNG1A, ZNG1B, ZNG1E, ZNG1F, ZNHIT3, ZRSR2
